Source: Rummagene, which extracts columns of genes from supplementary tables. Genes are given as human symbols even where the study used another organism, and not in the table's order.

Genes (21): STAT1, CFB, CXCL1, CSF3, MYD88, CCL11, NFKB2, NFKB1, IRF1, CXCL2, CSF2, IL6, VCAM1, RELB, CCL2, ICAM1, IL1A, CXCL8, BIRC3, CSF1, C3
Column: cells-13-01723.nxml-Table_2-Gene

Paper: PMC11506038
